Paper: PMC9950728
Source: Rummagene, which extracts columns of genes from supplementary tables. Genes are given as human symbols even where the study used another organism, and not in the table's order.

Column: Table_2.xlsx-Annotation-Gene_Symbol
Caption: corresponding H. sapiens Entrez gene IDs using the latest version of the database ( **Supplementary Tables 2, 3**)  Click here for additional data file
Genes (939): AANAT, ABCG1, ABL2, ACAT2, ACHE, ADAM12, ADAM22, ADAMTS1, ADAMTS10, ADAMTS6, ADTRP, AEN, AGTR1, AHSA1, AIF1L, AKAP5, ALDOC, ALK, ALOX15, ALOXE3, AMHR2, AMOT, ANGPT1, ANKFN1, ANKRD22, ANLN, ANO1, ANO7, ANTXR2, ANXA13, ANXA6, APBB1IP, APOL1, AREG, ARHGAP11A, ARHGAP33, ARHGDIB, ARHGEF39, ARID5B, ARL5B, ARRDC4, ARVCF, ASB18, ASF1B, ASPM, ASRGL1, ATF3, ATOH8, AUNIP, AURKA, AURKB, B3GALT5, B3GNT5, B4GALNT3, B4GALNT4, BARX1, BCAN, BCAS1, BCO2, BDNF, BEND4, BEST3, BEX2, BHLHE41, BHMT2, BIRC5, BLM, BMPER, BNC1, BNIPL, BORA, BRI3BP, BRICD5, BRIP1, BUB1, BUB1B, C11orf86, C1GALT1C1, C1QL4, C21orf58, C3orf52, C3orf80, C6orf118, C8orf74, CA9, CACNA1G, CACNA1I, CACNG4, CALB1, CALCB, CALHM5, CAMLG, CARMIL3, CAVIN2, CAVIN3, CBR3, CBX2, CCBE1, CCDC102A, CCDC167, CCDC169, CCDC18, CCDC77, CCDC81, CCDC87, CCL20, CCL26, CCL28, CCN1, CCN3, CCN4, CCNA2, CCNB1, CCNB1IP1, CCNB2, CCNF, CCNG2, CD14, CD160, CD274, CD34, CD79A, CD8A, CD9, CDC20, CDC25C, CDCA2, CDCA3, CDCA7L, CDCA8, CDK18, CDKN1A, CDKN2C, CDKN3, CDT1, CEACAM5, CEACAM6, CEBPD, CEMIP, CENPA, CENPE, CENPF, CENPH, CENPI, CENPU, CEP128, CEP131, CEP55, CERKL, CERS1, CFAP184, CFAP20DC, CFAP43, CFAP74, CFAP96, CFTR, CHIC2, CHRDL2, CHRNA3, CHST13, CIART, CIP2A, CIT, CKAP2, CKAP2L, CKS2, CLDN18, CLDN2, CLEC11A, CLEC2B, CLEC4E, CLGN, CLMB, CLSPN, CMKLR2, CMYA5, CNGB1, CNN2, CNP, COL3A1, COL8A2, COL9A3, COLQ, COQ8A, CP, CPA4, CPEB4, CPLX2, CPOX, CRB3, CREB3L3, CREB5, CRIP2, CRLF2, CRPPA, CRYBG1, CSKMT, CSPG5, CSRNP1, CTDSPL, CTRC, CTSV, CXCL11, CXCL6, CXCR4, CYP26A1, CYP39A1, DACT1, DACT3, DBF4, DBF4B, DBI, DCAF12L2, DCLK1, DDIT3, DDR2, DEPDC1, DEPDC1B, DEPP1, DHCR24, DHCR7, DHRS2, DHRS9, DIO3, DLGAP5, DMBT1, DMBX1, DMGDH, DMKN, DNA2, DNAAF1, DNAJB2, DNAJB5, DNAJB9, DNMT3B, DOC2A, DOCK8, DPF3, DPYSL3, DPYSL5, DQX1, DRC1, DRP2, DSCC1, DTNA, DTX4, DUSP10, DUSP8, DUSP9, E2F8, EDA, EEF2K, EFCAB12, EFHC2, EGLN3, EHMT2, EID3, ELFN1, EME1, EMILIN3, EMP2, ENKUR, ENO2, EPHB6, EPPK1, ERCC6L, EREG, ERN1, ESCO2, ESPL1, ESR1, ESRP1, ETS1, EVA1A, EXPH5, FAAP24, FADS2, FAM110A, FAM111B, FAM117A, FAM13A, FAM153A, FAM20C, FAM241A, FAM78A, FAM86B2, FANCA, FANCD2, FASN, FBLN5, FBXO24, FBXO43, FBXW10, FCMR, FDFT1, FDPS, FGA, FGB, FGF2, FGFBP1, FGFR3, FHDC1, FHIP1A, FICD, FIGNL1, FILIP1L, FNDC8, FOS, FOSB, FOSL1, FOXA3, FOXM1, FRAT2, FRMD4B, FST, GABRA3, GABRD, GABRG1, GAD1, GADD45A, GAL3ST1, GAS2L1, GAS7, GATA3, GBGT1, GBP1, GBP2, GCNA, GCNT7, GDA, GDF15, GDF7, GDPD5, GEM, GFAP, GINS1, GINS4, GIPR, GJA3, GJB2, GK, GLI3, GM2A, GNAI2, GOLT1A, GPC4, GPER1, GPI, GPR153, GPR19, GPR3, GPR37L1, GPSM2, GPX2, GREM1, GREM2, GRID1, GSC, GTPBP2, GTSE1, GYS1, H2AC6, H2AX, H2BC4, H2BC6, H3-3B, H3C8, HASPIN, HDIP1, HFM1, HGFAC, HILPDA, HJURP, HLF, HLX, HMGB2, HMMR, HMOX1, HOMEZ, HOXB13, HPX, HS6ST1, HSD11B1, HSP90AA1, HSPA1A, HSPA1B, HSPA2, HSPA8, HSPB1, HTR1B, HTRA3, HUNK, HYAL1, IDO1, IER5L, IFIT1, IFITM1, IGBP1, IGFBP1, IGFBP3, IGFBP5, IGSF10, IGSF11, IL10RA, IL11, IL12A, IL12RB2, IL24, IL31RA, IL6, ILK, IMPG2, INCENP, INHBB, INPP5D, INSIG1, INSYN2A, IPCEF1, IQGAP3, IRF4, ISG20, ITGA11, ITGA2B, ITGAL, ITGB3, ITPKA, JAG2, JUN, KCNH1, KCNS3, KDM6B, KHDRBS3, KIF11, KIF12, KIF14, KIF15, KIF18A, KIF18B, KIF20A, KIF20B, KIF21B, KIF22, KIF23, KIF2C, KIF4A, KIFC1, KLF4, KLF6, KLHDC7A, KLHDC7B, KLHL13, KLHL4, KLRG1, KMO, KNL1, KNSTRN, KRT15, KRT19, KRT4, KRT8, LAD1, LAG3, LAMC3, LAMP3, LARGE1, LAT2, LBH, LENG9, LETM2, LFNG, LHX2, LHX9, LIAT1, LIMA1, LIMS2, LINGO1, LIPE, LLGL2, LMNB1, LMNB2, LNP1, LOX, LPXN, LRP8, LRRC3, LRRC45, LRRC55, LSMEM1, LSS, LURAP1L, LXN, MAD2L1, MAGEA3, MAGED1, MAMDC2, MAN1C1, MAP1A, MAP1LC3B, MAP1LC3C, MAP3K8, MAP6D1, MARCHF4, MARCKSL1, MARK1, MATN2, MCTP1, MDFI, MDGA1, MED12L, MEGF6, MELK, MGAM, MGAM2, MGARP, MGAT3, MGAT4C, MILR1, MIS18A, MIS18BP1, MITF, MKI67, MMP15, MMP28, MNS1, MOB3B, MPP2, MPZL3, MRAP2, MSI1, MT1X, MTARC1, MTNR1A, MTUS1, MUC16, MVD, MVK, MXD1, MXD3, MXD4, MYL9, MYLK, MYNN, MYORG, MYPN, MYT1, MZB1, NARF, NAV2, NCALD, NCAPD2, NCAPG, NCAPH, NCCRP1, NDC80, NDE1, NDNF, NDRG1, NDRG4, NDUFS7, NEIL3, NEK2, NEURL1, NEURL1B, NEURL3, NFKBIB, NGF, NHERF1, NIPAL4, NLRP9, NMUR2, NNAT, NNMT, NOA1, NOCT, NOTCH3, NOX5, NPTX1, NR1D1, NR1D2, NR4A2, NR4A3, NRARP, NRGN, NSG1, NT5DC2, NUF2, NUSAP1, NYNRIN, OAS1, ODC1, OLFM1, OR1F1, ORC1, OTUD7A, P2RY6, PADI2, PADI3, PALM3, PAPPA2, PARD6A, PASK, PBK, PBXIP1, PCDH1, PCDH9, PCDHA3, PCDHGC3, PCDHGC4, PCLAF, PCSK5, PCSK9, PCYT2, PDCD1LG2, PDE1C, PDGFRL, PDIK1L, PDK1, PDK3, PDZK1IP1, PER1, PFKFB3, PGP, PHEX, PHLDA1, PHLDB2, PI3, PIEZO2, PIF1, PIGR, PIK3R3, PIMREG, PIP, PIP5K1C, PLA2G15, PLA2G4C, PLEK, PLEKHF1, PLK1, PLXND1, PMFBP1, POFUT4, POLD1, POLE2, POLQ, POU5F1, PPBP, PPFIA4, PPM1K, PPP1R15A, PPP1R1C, PPP1R3G, PPP2R5D, PRC1, PRDX1, PRIM1, PRIMA1, PRKG1, PRPH, PRR11, PRR15, PRRT1B, PSMB6, PSRC1, PTHLH, PTP4A1, PTPRB, PTPRH, PTPRN2, PTTG1, PTX3, PVRIG, RAB20, RAB26, RAB30, RAB39B, RAB40B, RACGAP1, RAD51, RAD54L, RADIL, RARRES1, RASGRF1, RASGRF2, RASSF4, RASSF7, RBM14, RBMS3, RBP4, RCC1, RDM1, RECQL4, REEP1, RET, REXO5, RGS10, RGS3, RHBDL3, RHEBL1, RHOB, RHOV, RIBC2, RIMKLA, RIOK3, RND3, RNF180, RNF224, RNFT2, RP9, RPF2, RPS6KA2, RRM2, RTN4R, RTN4RL2, RUMY1, RUMY3, RUNX2, RYR2, S1PR5, SAA1, SAA2, SACK1D, SAMD14, SAMD4A, SAPCD2, SARDH, SAT1, SCARA3, SCD, SCG2, SCN5A, SCNN1B, SCNN1G, SDE2, SELE, SEMA3G, SEPTIN3, SERPINA6, SERPINB3, SERPINB4, SERPINB7, SERPINE1, SERPINF2, SERPINI1, SESN2, SFRP1, SGO1, SGO2, SH3TC2, SHCBP1, SKA1, SKIDA1, SKP2, SLC12A8, SLC16A13, SLC16A3, SLC16A7, SLC16A9, SLC1A2, SLC23A3, SLC26A9, SLC29A4, SLC2A12, SLC5A11, SLC6A15, SLC6A3, SLC7A8, SLC8A1, SLC9A1, SLCO2B1, SLCO4A1, SLFNL1, SMAD6, SMOX, SNAI2, SNAI3, SNRNP25, SORBS1, SOX2, SPAG5, SPC24, SPC25, SPDEF, SPEF1, SPIRE1, SPMAP2, SPX, SQLE, SREBF2, ST3GAL6, STARD13, STARD4, STARD8, STIL, STING1, STMN1, STOX1, STRIP2, STX11, SYCP2, SYNM, SYT1, SYT11, SYT12, SYT7, SYTL1, TACC3, TAF7L, TAS2R31, TBCD, TCAF2, TCAP, TCEA1, TCF19, TCTN2, TDP1, TDRD5, TEDC2, TERT, TESK2, TEX15, TF, TFF1, TFR2, TGFA, TGFB1I1, TGM1, THAP8, THEM6, TIGD6, TIMELESS, TINCR, TIPE1, TK1, TLCD3B, TM4SF20, TM4SF4, TMCC3, TMEM178A, TMEM190, TMEM200C, TMEM204, TMEM255A, TMEM37, TMEM45A, TMEM74, TMEM97, TMOD1, TMPO, TNC, TNFAIP6, TNFRSF12A, TNFRSF14, TNFRSF9, TNFSF14, TNFSF15, TNIP3, TNS1, TONSL, TOP2A, TOP3B, TPPP, TPPP3, TRAF1, TRIB3, TRIM17, TRIM31, TRIM73, TROAP, TRPV4, TSHR, TST, TTC29, TTK, TTLL11, TUBA1A, TUBA1B, TUBB, TUBB3, TUBB4A, TUBB4B, TUBB6, TUBD1, TXNIP, U2AF1L4, UBALD2, UBE2C, UBE2T, UGT1A6, UPK1A, UPK1B, UPK2, UPP1, UQCC4, USP2, USP44, VAMP5, VANGL1, VASH1, VGF, VIM, VIP, VNN1, VSX1, YPEL1, YPEL2, YRDC, ZDHHC11B, ZDHHC12, ZFP37, ZFPM2, ZNF136, ZNF14, ZNF155, ZNF222, ZNF256, ZNF264, ZNF329, ZNF441, ZNF488, ZNF502, ZNF519, ZNF525, ZNF543, ZNF548, ZNF557, ZNF568, ZNF571, ZNF613, ZNF697, ZNF699, ZNF701, ZNF704, ZNF764, ZNF791, ZNF805, ZNF83, ZNF862, ZNF880, ZWINT

Column: Table_1.xlsx-AZDVSNCLog2FC10FDR005-GeneName; Table_1.xlsx-AZDVSNCLog2FC10FDR005-EnsemblID
Caption: plus nab-PTX affected downstream signaling pathways by RNA-seq to explore the potential mechanism ( **Supplementary Table 1**)  Click here for additional data file
Genes (44): ALDOC, ALOXE3, ARVCF, ATOH8, B3GALT5, CCL20, CD8A, CDK18, CHST13, CLEC4E, CMYA5, CPA4, CREB5, CSKMT, DNAJB5, DTX4, DUSP8, EXPH5, FOSB, FOSL1, GJB2, GPR3, IL11, JUN, KCNS3, MUC16, PALM3, PI3, PTHLH, RAB26, RDM1, RHOV, S1PR5, SAA1, SAA2, SELE, SERPINI1, SLCO2B1, STOX1, TGM1, TMEM37, TNC, TNFAIP6, VGF

Column: Table_1.xlsx-PTXVSNC_log2FC1_0_FDR0_05-GeneName
Caption: plus nab-PTX affected downstream signaling pathways by RNA-seq to explore the potential mechanism ( **Supplementary Table 1**)  Click here for additional data file
Genes (464): AANAT, ACHE, ADAM12, ADAMTS6, AGTR1, ALDOC, ALOXE3, AMHR2, ANGPT1, ANLN, ANO1, ANO7, ANXA13, ANXA6, APBB1IP, AREG, ARHGAP11A, ARHGAP11B, ARHGAP33, ARHGEF39, ARID5B, ARRDC4, ARVCF, ASF1B, ASPM, ATF3, ATOH8, AUNIP, AURKA, AURKB, BARX1, BEX2, BHLHE41, BIRC5, BLM, BNC1, BNIPL, BORA, BRI3BP, BRICD5, BRIP1, BUB1, BUB1B, C11orf86, C21orf58, CA9, CACNA1I, CACNG4, CALCB, CALHM5, CARMIL3, CCBE1, CCDC18, CCDC77, CCL26, CCL28, CCN1, CCN4, CCNA2, CCNB1, CCNB2, CCNF, CCNG2, CD14, CD79A, CDC20, CDC25C, CDCA2, CDCA3, CDCA7L, CDCA8, CDKN2C, CDKN3, CDT1, CEACAM5, CEMIP, CENPA, CENPE, CENPF, CENPH, CENPI, CENPU, CEP128, CEP295NL, CEP55, CERKL, CFAP20DC, CFAP74, CFAP96, CHIC2, CHRDL2, CHRNA3, CIP2A, CIT, CKAP2, CKAP2L, CKS2, CLDN2, CLEC11A, CLSPN, CMYA5, COL3A1, COLQ, CP, CPOX, CRB3, CREB3L3, CREB5, CRIP2, CRLF2, CRPPA, CSPG5, CSRNP1, CXCR4, CYP26A1, DACT1, DACT3, DBF4, DBF4B, DDR2, DEPDC1, DEPDC1B, DHCR24, DHRS2, DLGAP5, DMBX1, DMGDH, DNA2, DNAJB9, DNMT3B, DOC2A, DOCK8, DPF3, DPYSL3, DPYSL5, DQX1, DRP2, DSCC1, DUSP8, E2F8, EDA, EFCAB12, EGLN3, EID3, EME1, EPHB6, ERCC6L, EREG, ERN1, ESCO2, ESPL1, ESR1, ESRP1, ETS1, FAAP24, FAM111B, FAM13A, FAM153A, FANCA, FANCD2, FBXO43, FCMR, FGA, FGB, FICD, FIGNL1, FILIP1L, FOS, FOSL1, FOXM1, FRAT2, FRMD4B, GABRA3, GABRD, GADD45A, GAL3ST1, GAS7, GATA3, GBP1, GBP2, GCNA, GCNT7, GDF7, GDPD5, GEM, GFAP, GINS1, GINS4, GIPR, GJB2, GLI3, GOLT1A, GPC4, GPR19, GPR3, GPSM2, GPX2, GREM1, GTSE1, H2AX, HASPIN, HFM1, HILPDA, HJURP, HLF, HMGB2, HMMR, HMOX1, HSP90AA1, HSPA2, HSPA8, HTR1B, HTRA3, IFIT1, IGFBP1, IGFBP3, IGFBP5, IGSF10, IGSF11, IL11, IL31RA, IL6, ILK, INCENP, INPP5D, IQGAP3, ISG20, ITGB3, JUN, KDM6B, KHDRBS3, KIF11, KIF14, KIF15, KIF18A, KIF18B, KIF20A, KIF20B, KIF22, KIF23, KIF2C, KIF4A, KIFC1, KLF6, KLHDC7A, KLHL13, KLHL4, KLRG1, KNL1, KNSTRN, KRT15, KRT4, LAT2, LFNG, LHX2, LHX9, LMNB1, LNP1, LOC102724594, LOX, LRRC45, MAD2L1, MAGEA3, MAP1A, MARK1, MATN2, MEGF6, MELK, MGAM, MGAM2, MIS18A, MIS18BP1, MITF, MKI67, MMP28, MNS1, MPP2, MRAP2, MSI1, MT1X, MUC16, MXD1, MXD3, MYT1, NCAPD2, NCAPG, NCAPH, NCCRP1, NDC80, NDRG1, NDUFS7, NEIL3, NEK2, NEURL1, NEURL1B, NEURL3, NGF, NNMT, NR1D1, NRARP, NUF2, NUSAP1, OLFM1, ORC1, P2RY6, PADI2, PADI3, PAPPA2, PBK, PCDH1, PCDH9, PCDHA3, PCLAF, PCSK5, PCSK9, PDCD1LG2, PDK1, PER1, PFKFB3, PGP, PHEX, PIF1, PIGR, PIK3R3, PIMREG, PLA2G4C, PLK1, PMFBP1, POFUT4, POLD1, POLE2, POLQ, POU5F1, PPFIA4, PPP1R15A, PPP1R1C, PRC1, PRDX1, PRIM1, PRKG1, PRR11, PSMB6, PSRC1, PTTG1, PTX3, PVRIG, RACGAP1, RAD51, RAD54L, RADIL, RASSF7, RBM14, RDM1, RECQL4, REXO5, RGS3, RHEBL1, RHOV, RIBC2, RIMKLA, RNFT2, RPS6KA2, RRM2, RUMY1, RUMY3, RUNX2, SAA2, SACK1D, SAMD14, SAPCD2, SCN5A, SERPINF2, SERPINI1, SGO1, SGO2, SHCBP1, SKA1, SKIDA1, SKP2, SLC12A8, SLC16A7, SLC16A9, SLC1A2, SLC26A9, SLCO4A1, SNRNP25, SORBS1, SOX2, SPAG5, SPC24, SPC25, SPDEF, SPEF1, SPMAP2, SPX, STARD13, STARD8, STIL, STMN1, STOX1, STRIP2, SYCP2, SYT11, SYT12, TACC3, TAF7L, TAS2R31, TCAP, TCF19, TDP1, TEDC2, TERT, TF, TFF1, TFR2, TIMELESS, TINCR, TIPE1, TK1, TM4SF20, TM4SF4, TMCC3, TMEM178A, TMEM225B, TMEM45A, TMPO, TNC, TNFRSF14, TNFSF15, TNS1, TOP2A, TPPP, TPPP3, TRIM31, TRIM73, TROAP, TTK, TUBA1A, TUBA1B, TUBB, TUBB3, TUBB4B, TUBD1, TXNIP, UBE2C, UBE2T, UPK2, USP2, VASH1, VIM, YPEL1, ZDHHC11B, ZFP37, ZFPM2, ZNF136, ZNF155, ZNF488, ZNF519, ZNF557, ZNF699, ZNF701, ZNF764, ZNF791, ZWINT

Column: Table_1.xlsx-PTXVSNC_log2FC1_0_FDR0_05-EnsemblID
Caption: plus nab-PTX affected downstream signaling pathways by RNA-seq to explore the potential mechanism ( **Supplementary Table 1**)  Click here for additional data file
Genes (464): AANAT, ACHE, ADAM12, ADAMTS6, AGTR1, ALDOC, ALOXE3, AMHR2, ANGPT1, ANLN, ANO1, ANO7, ANXA13, ANXA6, APBB1IP, AREG, ARHGAP11A, ARHGAP33, ARHGEF39, ARID5B, ARRDC4, ARVCF, ASF1B, ASPM, ATF3, ATOH8, AUNIP, AURKA, AURKB, BARX1, BEX2, BHLHE41, BIRC5, BLM, BNC1, BNIPL, BORA, BRI3BP, BRICD5, BRIP1, BUB1, BUB1B, C11orf86, C21orf58, CA9, CACNA1I, CACNG4, CALCB, CALHM5, CARMIL3, CCBE1, CCDC18, CCDC77, CCL26, CCL28, CCN1, CCN4, CCNA2, CCNB1, CCNB2, CCNF, CCNG2, CD14, CD79A, CDC20, CDC25C, CDCA2, CDCA3, CDCA7L, CDCA8, CDKN2C, CDKN3, CDT1, CEACAM5, CEMIP, CENPA, CENPE, CENPF, CENPH, CENPI, CENPU, CEP128, CEP295NL, CEP55, CERKL, CFAP20DC, CFAP74, CFAP96, CHIC2, CHRDL2, CHRNA3, CIP2A, CIT, CKAP2, CKAP2L, CKS2, CLDN2, CLEC11A, CLSPN, CMYA5, COL3A1, COLQ, CP, CPOX, CRB3, CREB3L3, CREB5, CRIP2, CRLF2, CRPPA, CSPG5, CSRNP1, CXCR4, CYP26A1, DACT1, DACT3, DBF4, DBF4B, DDR2, DEPDC1, DEPDC1B, DHCR24, DHRS2, DLGAP5, DMBX1, DMGDH, DNA2, DNAJB9, DNMT3B, DOC2A, DOCK8, DPF3, DPYSL3, DPYSL5, DQX1, DRP2, DSCC1, DUSP8, E2F8, EDA, EFCAB12, EGLN3, EID3, EME1, EPHB6, ERCC6L, EREG, ERN1, ESCO2, ESPL1, ESR1, ESRP1, ETS1, FAAP24, FAM111B, FAM13A, FAM153A, FANCA, FANCD2, FBXO43, FCMR, FGA, FGB, FICD, FIGNL1, FILIP1L, FOS, FOSL1, FOXM1, FRAT2, FRMD4B, GABRA3, GABRD, GADD45A, GAL3ST1, GAS7, GATA3, GBP1, GBP2, GCNA, GCNT7, GDF7, GDPD5, GEM, GFAP, GINS1, GINS4, GIPR, GJB2, GLI3, GOLT1A, GPC4, GPR19, GPR3, GPSM2, GPX2, GREM1, GTSE1, H2AX, H2BC4, HASPIN, HFM1, HILPDA, HJURP, HLF, HMGB2, HMMR, HMOX1, HSP90AA1, HSPA2, HSPA8, HTR1B, HTRA3, IFIT1, IGFBP1, IGFBP3, IGFBP5, IGSF10, IGSF11, IL11, IL31RA, IL6, ILK, INCENP, INPP5D, IQGAP3, ISG20, ITGB3, JUN, KDM6B, KHDRBS3, KIF11, KIF14, KIF15, KIF18A, KIF18B, KIF20A, KIF20B, KIF22, KIF23, KIF2C, KIF4A, KIFC1, KLF6, KLHDC7A, KLHL13, KLHL4, KLRG1, KNL1, KNSTRN, KRT15, KRT4, LAT2, LFNG, LHX2, LHX9, LMNB1, LNP1, LOC102724594, LOX, LRRC45, MAD2L1, MAGEA3, MAP1A, MARK1, MATN2, MEGF6, MELK, MGAM, MGAM2, MIS18A, MIS18BP1, MITF, MKI67, MMP28, MNS1, MPP2, MRAP2, MSI1, MT1X, MUC16, MXD1, MXD3, MYT1, NCAPD2, NCAPG, NCAPH, NCCRP1, NDC80, NDRG1, NDUFS7, NEIL3, NEK2, NEURL1, NEURL1B, NEURL3, NGF, NNMT, NR1D1, NRARP, NUF2, NUSAP1, OLFM1, ORC1, P2RY6, PADI2, PADI3, PAPPA2, PBK, PCDH1, PCDH9, PCDHA3, PCLAF, PCSK5, PCSK9, PDCD1LG2, PDK1, PER1, PFKFB3, PGP, PHEX, PIF1, PIGR, PIK3R3, PIMREG, PLA2G4C, PLK1, PMFBP1, POFUT4, POLD1, POLE2, POLQ, POU5F1, PPFIA4, PPP1R15A, PPP1R1C, PRC1, PRDX1, PRIM1, PRKG1, PRR11, PSMB6, PSRC1, PTTG1, PTX3, PVRIG, RACGAP1, RAD51, RAD54L, RADIL, RASSF7, RBM14, RDM1, RECQL4, REXO5, RGS3, RHEBL1, RHOV, RIBC2, RIMKLA, RNFT2, RPS6KA2, RRM2, RUMY1, RUMY3, RUNX2, SAA2, SACK1D, SAMD14, SAPCD2, SCN5A, SERPINF2, SERPINI1, SGO1, SGO2, SHCBP1, SKA1, SKIDA1, SKP2, SLC12A8, SLC16A7, SLC16A9, SLC1A2, SLC26A9, SLCO4A1, SNRNP25, SORBS1, SOX2, SPAG5, SPC24, SPC25, SPDEF, SPEF1, SPMAP2, SPX, STARD13, STARD8, STIL, STMN1, STOX1, STRIP2, SYCP2, SYT11, SYT12, TACC3, TAF7L, TAS2R31, TCAP, TCF19, TDP1, TEDC2, TERT, TF, TFF1, TFR2, TIMELESS, TINCR, TIPE1, TK1, TM4SF20, TM4SF4, TMCC3, TMEM178A, TMEM225B, TMEM45A, TMPO, TNC, TNFRSF14, TNFSF15, TNS1, TOP2A, TPPP, TPPP3, TRIM31, TRIM73, TROAP, TTK, TUBA1A, TUBA1B, TUBB, TUBB3, TUBB4B, TUBD1, TXNIP, UBE2C, UBE2T, UPK2, USP2, VASH1, VIM, YPEL1, ZDHHC11B, ZFP37, ZFPM2, ZNF136, ZNF155, ZNF488, ZNF519, ZNF557, ZNF699, ZNF701, ZNF764, ZNF791, ZWINT

Column: Table_1.xlsx-AZD-PTXVSNC_log2FC1_0_FDR0_05-GeneName
Caption: plus nab-PTX affected downstream signaling pathways by RNA-seq to explore the potential mechanism ( **Supplementary Table 1**)  Click here for additional data file
Genes (836): AANAT, ABCG1, ABL2, ACAT2, ADAM22, ADAMTS1, ADAMTS10, ADAMTS6, ADTRP, AEN, AGTR1, AHSA1, AIF1L, AKAP5, ALDOC, ALK, ALOX15, ALOXE3, AMHR2, AMOT, ANKFN1, ANKRD22, ANLN, ANO1, ANO7, ANTXR2, ANXA13, ANXA6, APBB1IP, APOL1, AREG, ARHGAP11A, ARHGAP11B, ARHGAP33, ARHGDIB, ARHGEF39, ARL5B, ARRDC4, ARVCF, ASB18, ASF1B, ASPM, ASRGL1, ATF3, ATOH8, AURKA, AURKB, B3GNT5, B4GALNT3, B4GALNT4, BARX1, BCAN, BCAS1, BCO2, BDNF, BEND4, BEST3, BEX2, BHMT2, BIRC5, BMPER, BNC1, BORA, BRI3BP, BRICD5, BRIP1, BUB1, BUB1B, C11orf86, C1GALT1C1, C1QL4, C21orf58, C3orf52, C3orf80, C6orf118, C8orf74, CA9, CACNA1G, CACNG4, CALB1, CALCB, CAMLG, CARMIL3, CAVIN2, CAVIN3, CBR3, CBX2, CCBE1, CCDC102A, CCDC167, CCDC169, CCDC18, CCDC77, CCDC81, CCDC87, CCL20, CCL28, CCN1, CCN4, CCNA2, CCNB1, CCNB1IP1, CCNB2, CCNF, CCNG2, CD14, CD160, CD274, CD34, CD79A, CD9, CDC20, CDC25C, CDCA2, CDCA3, CDCA7L, CDCA8, CDK18, CDKN1A, CDKN2C, CDT1, CEACAM5, CEACAM6, CEBPD, CENPA, CENPE, CENPF, CENPH, CENPI, CENPU, CEP128, CEP131, CEP295NL, CEP55, CERKL, CERS1, CFAP184, CFAP43, CFAP96, CFTR, CHIC2, CHRDL2, CHRNA3, CIART, CIT, CKAP2, CKAP2L, CKS2, CLDN18, CLDN2, CLEC11A, CLEC2B, CLEC4E, CLGN, CLMB, CLSPN, CMKLR2, CMYA5, CNGB1, CNN2, CNP, COL8A2, COL9A3, COQ8A, CP, CPA4, CPEB4, CPLX2, CPOX, CREB3L3, CREB5, CRIP2, CRLF2, CRYBG1, CSKMT, CSPG5, CSRNP1, CTDSPL, CTRC, CTSV, CXCL11, CXCL6, CXCR4, CYP26A1, CYP39A1, DACT3, DBF4, DBF4B, DBI, DCAF12L2, DCLK1, DDIT3, DDR2, DEPDC1, DEPDC1B, DEPP1, DHCR24, DHCR7, DHRS2, DHRS9, DIO3, DLGAP5, DMBT1, DMBX1, DMGDH, DMKN, DNAAF1, DNAJB2, DNAJB9, DNMT3B, DOC2A, DOCK8, DPF3, DPYSL5, DRC1, DRP2, DTNA, DTX4, DUSP10, DUSP8, DUSP9, E2F8, EDA, EEF2K, EFCAB12, EFHC2, EGLN3, EHMT2, EID3, ELFN1, EME1, EMILIN3, EMP2, ENKUR, ENO2, EPHB6, EPPK1, ERCC6L, EREG, ERN1, ERVMER34-1, ESCO2, ESPL1, ETS1, EVA1A, EXPH5, FAAP24, FADS2, FAM110A, FAM111B, FAM117A, FAM20C, FAM241A, FAM78A, FAM86B2, FANCA, FASN, FBLN5, FBXO24, FBXO43, FBXW10, FCMR, FDFT1, FDPS, FGA, FGB, FGF2, FGFBP1, FGFR3, FHDC1, FHIP1A, FICD, FILIP1L, FNDC8, FOS, FOSL1, FOXA3, FOXM1, FRAT2, FRMD4B, FST, GABRA3, GABRD, GABRG1, GAD1, GADD45A, GAL3ST1, GAS2L1, GAS7, GATA3, GBGT1, GDA, GDF15, GDPD5, GEM, GINS4, GIPR, GJA3, GJB2, GK, GLI3, GM2A, GNAI2, GOLT1A, GPER1, GPI, GPR153, GPR19, GPR3, GPR37L1, GPSM2, GPX2, GREM2, GRID1, GSC, GTPBP2, GTSE1, GYS1, H2AC6, H2AX, H3-3B, H3C8, HASPIN, HDIP1, HFM1, HGFAC, HILPDA, HJURP, HLF, HLX, HMGB2, HMMR, HMOX1, HOMEZ, HOXB13, HPX, HS6ST1, HSD11B1, HSP90AA1, HSPA1A, HSPA1B, HSPA2, HSPA8, HSPB1, HTR1B, HTRA3, HUNK, HYAL1, IDO1, IER5L, IFIT1, IFITM1, IGBP1, IGFBP1, IGFBP3, IGSF10, IGSF11, IL10RA, IL11, IL12A, IL12RB2, IL24, IL31RA, ILK, IMPG2, INCENP, INHBB, INPP5D, INSIG1, INSYN2B, IPCEF1, IQGAP3, IRF4, ISG20, ITGA11, ITGA2B, ITGAL, ITPKA, JAG2, JUN, KCNH1, KCNS3, KDM6B, KHDRBS3, KIF12, KIF14, KIF15, KIF18B, KIF20A, KIF20B, KIF21B, KIF23, KIF2C, KIF4A, KIFC1, KLF4, KLF6, KLHDC7A, KLHDC7B, KLHL13, KLHL4, KLRG1, KMO, KNL1, KNSTRN, KRT19, KRT4, KRT8, LAD1, LAG3, LAMC3, LAMP3, LARGE1, LAT2, LBH, LENG9, LETM2, LFNG, LHX9, LIAT1, LIMA1, LIMS2, LINGO1, LIPE, LLGL2, LMNB1, LMNB2, LNP1, LOC102724594, LOX, LPXN, LRP8, LRRC3, LRRC45, LRRC55, LSMEM1, LSS, LURAP1L, LXN, MAGED1, MAMDC2, MAN1C1, MAP1A, MAP1LC3B, MAP1LC3C, MAP3K8, MAP6D1, MARCKSL1, MARK1, MATN2, MCTP1, MDFI, MDGA1, MED12L, MEGF6, MELK, MGAM, MGAM2, MGARP, MGAT3, MGAT4C, MILR1, MIS18BP1, MITF, MKI67, MMP15, MNS1, MOB3B, MPP2, MPZL3, MRAP2, MT1X, MTNR1A, MTUS1, MUC16, MVD, MVK, MXD1, MXD3, MXD4, MYL9, MYLK, MYNN, MYORG, MYPN, MYT1, MZB1, NARF, NAV2, NCALD, NCAPD2, NCAPG, NCAPH, NCCRP1, NDC80, NDE1, NDNF, NDRG1, NDRG4, NDUFS7, NEIL3, NEK2, NEURL1, NEURL1B, NFKBIB, NGF, NHERF1, NIPAL4, NLRP9, NMUR2, NNAT, NNMT, NOA1, NOCT, NOTCH3, NOX5, NPTX1, NR1D1, NR1D2, NR4A2, NR4A3, NRARP, NRGN, NSG1, NT5DC2, NUF2, NUSAP1, NYNRIN, OAS1, ODC1, OLFM1, OR1F1, ORC1, OTUD7A, P2RY6, PADI3, PALM3, PAPPA2, PARD6A, PASK, PBK, PBXIP1, PCDH1, PCDH9, PCDHA3, PCDHGC3, PCDHGC4, PCLAF, PCSK9, PCYT2, PDCD1LG2, PDE1C, PDGFRL, PDIK1L, PDK1, PDK3, PDZK1IP1, PER1, PFKFB3, PGP, PHEX, PHLDA1, PHLDB2, PI3, PIEZO2, PIF1, PIGR, PIMREG, PIP, PIP5K1C, PLA2G15, PLEK, PLEKHF1, PLK1, PLXND1, PMFBP1, POFUT4, POLD1, POLE2, POLQ, POU5F1, PPBP, PPFIA4, PPM1K, PPP1R15A, PPP1R1C, PPP1R3G, PPP2R5D, PRC1, PRDX1, PRIMA1, PRPH, PRR11, PRR15, PRRT1B, PSMB6, PSRC1, PTP4A1, PTPRB, PTPRH, PTPRN2, PTTG1, PTX3, RAB20, RAB30, RAB39B, RAB40B, RACGAP1, RADIL, RARRES1, RASGRF1, RASGRF2, RASSF4, RASSF7, RBM14, RBMS3, RBP4, RCC1, RDM1, RECQL4, REEP1, RET, RGS10, RGS3, RHBDL3, RHEBL1, RHOB, RHOV, RIBC2, RIMKLA, RIOK3, RND3, RNF103-CHMP3, RNF180, RNFT2, RP9, RPF2, RRM2, RTN4R, RTN4RL2, RUNX2, RYR2, S1PR5, SAA1, SAA2, SACK1D, SAMD14, SAMD4A, SAPCD2, SARDH, SAT1, SCARA3, SCD, SCG2, SCN5A, SCNN1B, SCNN1G, SDE2, SEMA3G, SERPINA6, SERPINB3, SERPINB4, SERPINB7, SERPINE1, SERPINF2, SERPINI1, SESN2, SFRP1, SGO1, SGO2, SH3TC2, SHCBP1, SKIDA1, SKP2, SLC12A8, SLC16A13, SLC16A3, SLC16A7, SLC16A9, SLC23A3, SLC26A9, SLC29A4, SLC2A12, SLC5A11, SLC6A15, SLC6A3, SLC7A8, SLC8A1, SLC9A1, SLCO2B1, SLFNL1, SMAD6, SMOX, SNAI2, SNAI3, SNRNP25, SORBS1, SOX2, SPAG5, SPC24, SPC25, SPDEF, SPIRE1, SPMAP2, SPX, SQLE, SREBF2, ST3GAL6, STARD13, STARD4, STARD8, STIL, STING1, STMN1, STOX1, STRIP2, STX11, SYCP2, SYNM, SYT1, SYT11, SYT12, SYT7, SYTL1, TACC3, TBCD, TCAF2, TCAP, TCEA1, TCF19, TCTN2, TDRD5, TERT, TESK2, TEX15, TFF1, TFR2, TGFA, TGFB1I1, THAP8, THEM6, TIGD6, TIMELESS, TINCR, TIPE1, TK1, TLCD3B, TM4SF20, TM4SF4, TMEM178A, TMEM190, TMEM200C, TMEM204, TMEM255A, TMEM37, TMEM74, TMEM97, TMOD1, TNC, TNFRSF12A, TNFRSF9, TNFSF14, TNFSF15, TNIP3, TNS1, TONSL, TOP3B, TPPP, TPPP3, TRAF1, TRIB3, TRIM17, TRIM31, TROAP, TRPV4, TSHR, TST, TTC29, TTLL11, TUBA1A, TUBA1B, TUBB, TUBB4A, TUBB4B, TUBB6, TUBD1, TXNIP, U2AF1L4, UBALD2, UBE2C, UBE2T, UGT1A6, UPK1A, UPK1B, UPP1, UQCC4, USP2, USP44, VAMP5, VANGL1, VGF, VIM, VIP, VNN1, VSX1, YPEL1, YPEL2, YRDC, ZDHHC12, ZFP37, ZFPM2, ZNF136, ZNF14, ZNF155, ZNF222, ZNF256, ZNF264, ZNF329, ZNF441, ZNF488, ZNF502, ZNF525, ZNF543, ZNF548, ZNF557, ZNF568, ZNF571, ZNF613, ZNF697, ZNF699, ZNF701, ZNF791, ZNF805, ZNF83, ZNF880, ZWINT

Column: Table_1.xlsx-AZD-PTXVSNC_log2FC1_0_FDR0_05-EnsemblID
Caption: plus nab-PTX affected downstream signaling pathways by RNA-seq to explore the potential mechanism ( **Supplementary Table 1**)  Click here for additional data file
Genes (836): AANAT, ABCG1, ABL2, ACAT2, ADAM22, ADAMTS1, ADAMTS10, ADAMTS6, ADTRP, AEN, AGTR1, AHSA1, AIF1L, AKAP5, ALDOC, ALK, ALOX15, ALOXE3, AMHR2, AMOT, ANKFN1, ANKRD22, ANLN, ANO1, ANO7, ANTXR2, ANXA13, ANXA6, APBB1IP, APOL1, AREG, ARHGAP11A, ARHGAP33, ARHGDIB, ARHGEF39, ARL5B, ARRDC4, ARVCF, ASB18, ASF1B, ASPM, ASRGL1, ATF3, ATOH8, AURKA, AURKB, B3GNT5, B4GALNT3, B4GALNT4, BARX1, BCAN, BCAS1, BCO2, BDNF, BEND4, BEST3, BEX2, BHMT2, BIRC5, BMPER, BNC1, BORA, BRI3BP, BRICD5, BRIP1, BUB1, BUB1B, C11orf86, C1GALT1C1, C1QL4, C21orf58, C3orf52, C3orf80, C6orf118, C8orf74, CA9, CACNA1G, CACNG4, CALB1, CALCB, CAMLG, CARMIL3, CAVIN2, CAVIN3, CBR3, CBX2, CCBE1, CCDC102A, CCDC167, CCDC169, CCDC18, CCDC77, CCDC81, CCDC87, CCL20, CCL28, CCN1, CCN3, CCN4, CCNA2, CCNB1, CCNB1IP1, CCNB2, CCNF, CCNG2, CD14, CD160, CD274, CD34, CD79A, CD9, CDC20, CDC25C, CDCA2, CDCA3, CDCA7L, CDCA8, CDK18, CDKN1A, CDKN2C, CDT1, CEACAM5, CEACAM6, CEBPD, CENPA, CENPE, CENPF, CENPH, CENPI, CENPU, CEP128, CEP131, CEP295NL, CEP55, CERKL, CERS1, CFAP184, CFAP43, CFAP96, CFTR, CHIC2, CHRDL2, CHRNA3, CIART, CIT, CKAP2, CKAP2L, CKS2, CLDN18, CLDN2, CLEC11A, CLEC2B, CLEC4E, CLGN, CLMB, CLSPN, CMKLR2, CMYA5, CNGB1, CNN2, CNP, COL8A2, COL9A3, COQ8A, CP, CPA4, CPEB4, CPLX2, CPOX, CREB3L3, CREB5, CRIP2, CRLF2, CRYBG1, CSKMT, CSPG5, CSRNP1, CTDSPL, CTRC, CTSV, CXCL11, CXCL6, CXCR4, CYP26A1, CYP39A1, DACT3, DBF4, DBF4B, DBI, DCAF12L2, DCLK1, DDIT3, DDR2, DEPDC1, DEPDC1B, DEPP1, DHCR24, DHCR7, DHRS2, DHRS9, DIO3, DLGAP5, DMBT1, DMBX1, DMGDH, DMKN, DNAAF1, DNAJB2, DNAJB9, DNMT3B, DOC2A, DOCK8, DPF3, DPYSL5, DRC1, DRP2, DTNA, DTX4, DUSP10, DUSP8, DUSP9, E2F8, EDA, EEF2K, EFCAB12, EFHC2, EGLN3, EHMT2, EID3, ELFN1, EME1, EMILIN3, EMP2, ENKUR, ENO2, EPHB6, EPPK1, ERCC6L, EREG, ERN1, ERVMER34-1, ESCO2, ESPL1, ETS1, EVA1A, EXPH5, FAAP24, FADS2, FAM110A, FAM111B, FAM117A, FAM20C, FAM241A, FAM78A, FAM86B2, FANCA, FASN, FBLN5, FBXO24, FBXO43, FBXW10, FCMR, FDFT1, FDPS, FGA, FGB, FGF2, FGFBP1, FGFR3, FHDC1, FHIP1A, FICD, FILIP1L, FNDC8, FOS, FOSL1, FOXA3, FOXM1, FRAT2, FRMD4B, FST, GABRA3, GABRD, GABRG1, GAD1, GADD45A, GAL3ST1, GAS2L1, GAS7, GATA3, GBGT1, GDA, GDF15, GDPD5, GEM, GINS4, GIPR, GJA3, GJB2, GK, GLI3, GM2A, GNAI2, GOLT1A, GPER1, GPI, GPR153, GPR19, GPR3, GPR37L1, GPSM2, GPX2, GREM2, GRID1, GSC, GTPBP2, GTSE1, GYS1, H2AC6, H2AX, H2BC4, H2BC6, H3-3B, H3C8, HASPIN, HDIP1, HFM1, HGFAC, HILPDA, HJURP, HLF, HLX, HMGB2, HMMR, HMOX1, HOXB13, HPX, HS6ST1, HSD11B1, HSP90AA1, HSPA1A, HSPA1B, HSPA2, HSPA8, HSPB1, HTR1B, HTRA3, HUNK, HYAL1, IDO1, IER5L, IFIT1, IFITM1, IGBP1, IGFBP1, IGFBP3, IGSF10, IGSF11, IL10RA, IL11, IL12A, IL12RB2, IL24, IL31RA, ILK, IMPG2, INCENP, INHBB, INPP5D, INSIG1, INSYN2B, IPCEF1, IQGAP3, IRF4, ISG20, ITGA11, ITGA2B, ITGAL, ITPKA, JAG2, JUN, KCNH1, KCNS3, KDM6B, KHDRBS3, KIF12, KIF14, KIF15, KIF18B, KIF20A, KIF20B, KIF21B, KIF23, KIF2C, KIF4A, KIFC1, KLF4, KLF6, KLHDC7A, KLHDC7B, KLHL13, KLHL4, KLRG1, KMO, KNL1, KNSTRN, KRT19, KRT4, KRT8, LAD1, LAG3, LAMC3, LAMP3, LARGE1, LAT2, LBH, LENG9, LETM2, LFNG, LHX9, LIAT1, LIMA1, LIMS2, LINGO1, LIPE, LLGL2, LMNB1, LMNB2, LNP1, LOC102724594, LOX, LPXN, LRP8, LRRC3, LRRC45, LRRC55, LSMEM1, LSS, LURAP1L, LXN, MAGED1, MAMDC2, MAN1C1, MAP1A, MAP1LC3B, MAP1LC3C, MAP3K8, MAP6D1, MARCKSL1, MARK1, MATN2, MCTP1, MDFI, MDGA1, MED12L, MEGF6, MELK, MGAM, MGAM2, MGARP, MGAT3, MGAT4C, MILR1, MIS18BP1, MITF, MKI67, MMP15, MNS1, MOB3B, MPP2, MPZL3, MRAP2, MT1X, MTNR1A, MTUS1, MUC16, MVD, MVK, MXD1, MXD3, MXD4, MYL9, MYLK, MYNN, MYORG, MYPN, MYT1, MZB1, NARF, NAV2, NCALD, NCAPD2, NCAPG, NCAPH, NCCRP1, NDC80, NDE1, NDNF, NDRG1, NDRG4, NDUFS7, NEIL3, NEK2, NEURL1, NEURL1B, NFKBIB, NGF, NHERF1, NIPAL4, NLRP9, NMUR2, NNAT, NNMT, NOA1, NOCT, NOTCH3, NPTX1, NR1D1, NR1D2, NR4A2, NR4A3, NRARP, NRGN, NSG1, NT5DC2, NUF2, NUSAP1, NYNRIN, OAS1, ODC1, OLFM1, OR1F1, ORC1, OTUD7A, P2RY6, PADI3, PALM3, PAPPA2, PARD6A, PASK, PBK, PBXIP1, PCDH1, PCDH9, PCDHA3, PCDHGC3, PCDHGC4, PCLAF, PCSK9, PCYT2, PDCD1LG2, PDE1C, PDGFRL, PDIK1L, PDK1, PDK3, PDZK1IP1, PER1, PFKFB3, PGP, PHEX, PHLDA1, PHLDB2, PI3, PIEZO2, PIF1, PIGR, PIMREG, PIP, PIP5K1C, PLA2G15, PLEK, PLEKHF1, PLK1, PLXND1, PMFBP1, POFUT4, POLD1, POLE2, POLQ, POU5F1, PPBP, PPFIA4, PPM1K, PPP1R15A, PPP1R1C, PPP1R3G, PPP2R5D, PRC1, PRDX1, PRIMA1, PRPH, PRR11, PRR15, PRRT1B, PSMB6, PSRC1, PTP4A1, PTPRB, PTPRH, PTPRN2, PTTG1, PTX3, RAB20, RAB30, RAB39B, RAB40B, RACGAP1, RADIL, RARRES1, RASGRF1, RASGRF2, RASSF4, RASSF7, RBM14, RBMS3, RBP4, RCC1, RDM1, RECQL4, REEP1, RET, RGS10, RGS3, RHBDL3, RHEBL1, RHOB, RHOV, RIBC2, RIMKLA, RIOK3, RND3, RNF103-CHMP3, RNF180, RNFT2, RP9, RPF2, RRM2, RTN4R, RTN4RL2, RUNX2, RYR2, S1PR5, SAA1, SAA2, SACK1D, SAMD14, SAMD4A, SAPCD2, SARDH, SAT1, SCARA3, SCD, SCG2, SCN5A, SCNN1B, SCNN1G, SDE2, SEMA3G, SERPINA6, SERPINB3, SERPINB4, SERPINB7, SERPINE1, SERPINF2, SERPINI1, SESN2, SFRP1, SGO1, SGO2, SH3TC2, SHCBP1, SKIDA1, SKP2, SLC12A8, SLC16A13, SLC16A3, SLC16A7, SLC16A9, SLC23A3, SLC26A9, SLC29A4, SLC2A12, SLC5A11, SLC6A15, SLC6A3, SLC7A8, SLC8A1, SLC9A1, SLCO2B1, SLFNL1, SMAD6, SMOX, SNAI2, SNAI3, SNRNP25, SORBS1, SOX2, SPAG5, SPC24, SPC25, SPDEF, SPIRE1, SPMAP2, SPX, SQLE, SREBF2, ST3GAL6, STARD13, STARD4, STARD8, STIL, STING1, STMN1, STOX1, STRIP2, STX11, SYCP2, SYNM, SYT1, SYT11, SYT12, SYT7, SYTL1, TACC3, TBCD, TCAF2, TCAP, TCEA1, TCF19, TCTN2, TDRD5, TERT, TESK2, TEX15, TFF1, TFR2, TGFA, TGFB1I1, THAP8, THEM6, TIGD6, TIMELESS, TINCR, TIPE1, TK1, TLCD3B, TM4SF20, TM4SF4, TMEM178A, TMEM190, TMEM200C, TMEM204, TMEM255A, TMEM37, TMEM74, TMEM97, TMOD1, TNC, TNFRSF12A, TNFRSF9, TNFSF14, TNFSF15, TNIP3, TNS1, TONSL, TOP3B, TPPP, TPPP3, TRAF1, TRIB3, TRIM17, TRIM31, TROAP, TRPV4, TSHR, TST, TTC29, TTLL11, TUBA1A, TUBA1B, TUBB, TUBB4A, TUBB4B, TUBB6, TUBD1, TXNIP, U2AF1L4, UBALD2, UBE2C, UBE2T, UGT1A6, UPK1A, UPK1B, UPP1, UQCC4, USP2, USP44, VAMP5, VANGL1, VGF, VIM, VIP, VNN1, VSX1, YPEL1, YPEL2, YRDC, ZDHHC12, ZFP37, ZFPM2, ZNF136, ZNF14, ZNF155, ZNF222, ZNF256, ZNF264, ZNF329, ZNF441, ZNF488, ZNF502, ZNF525, ZNF543, ZNF548, ZNF557, ZNF568, ZNF571, ZNF613, ZNF697, ZNF699, ZNF701, ZNF791, ZNF805, ZNF83, ZNF880, ZWINT
